Paper: PMC3941116 (part 3 of 4)
Gene lists read by software from the paper's tables and supplementary files (Rummagene). Names were converted to human gene symbols, whatever the organism studied; row order is not kept.

Column: supp_gr.162537.113_TableS9_19791_novel_sites_identified_in_this_study_hg19.xls-TableS9_ICESeq_CDS_53_3sites-genesymbol
Caption: Supplemental Material
Genes (25): ANKDD1A BEST1 CPT1A EEF1AKMT2 FAM90A1 FLNB GIPC1 GRM4 LMLN LRRFIP1 METTL6 NCSTN PDCD7 PLCH2 PPIL3 PUS1 RMND5B SLC38A6 SON SORBS1 STYXL1 TMEM63B TNRC18 XKR6 ZNF669

Column: supp_gr.162537.113_TableS9_19791_novel_sites_identified_in_this_study_hg19.xls-overlapped_695sites-genesymbol
Caption: Supplemental Material
Genes (125): ACBD4 ACSL6 ANAPC5 AS3MT ATG14 ATM BPNT1 C15orf40 CCDC125 CENPN CFLAR CHST6 CLDN12 CLXN COQ4 CRCP CWF19L1 CYCS DENND6A DFFA DHFR DMAC2L DMTF1 EIF3K ERCC4 FAABTP FBXO9 FKBP4 FOXRED2 GATD1 GDPD1 GINS1 GK5 GNPNAT1 GNPTG HEATR3 ICE2 ICMT IFNAR2 IL10RB INIP INPP5B KATNBL1 KLHL27 LMLN LONP2 LRRC57 LYRM7 MAP6 MAVS MDM4 MED18 METTL2A METTL6 MFSD11 MFSD12 MIGA2 MRI1 MRPL30 MZF1 N4BP2L2 NBPF1 NBPF20 NBPF3 NDUFV3 NICN1 NUP43 PAICS PCNX2 PDE4DIP PFAS PGPEP1 PHACTR4 PLD3 PLEKHA2 POGZ POLR2J3 PSMB2 RAB11FIP3 RAB11FIP4 RABGEF1 RBM5 REPS2 RHOBTB3 RIC8B RNF216 RNFT2 RPL27A RPL7L1 SANBR SDE2 SERF2 SFXN5 SLC20A2 SLC25A53 SLC35D4 SMIM7 SMYD4 SNRPD3 SNRPN STK4 STUM TARDBP TIPE1 TMEM170A TMT1A TOMM40 TPM4 TRMT9B TTC19 TXNDC15 UBOX5 UPK3BL1 VPS41 VPS53 WDR4 ZBTB24 ZFP30 ZNF154 ZNF264 ZNF417 ZNF587 ZNF69 ZNF83 ZYG11B

Column: supp_gr.162537.113_TableS10_List_of_2114_genes_whose_transcripts_are_edited_1258_newly_edited.xls-Table_S10-GeneSymbol
Caption: Supplemental Material
Genes (1710): AAK1 AARSD1 ABCB5 ABCB9 ABCC1 ABCC9 ABHD11 ABHD18 ABHD2 ABI1 ACAP3 ACBD4 ACBD7 ACOX1 ACSF3 ACSL3 ACSL6 ACTG1 ACTL6B ACTR1B ACTR3 ADAM19 ADAM28 ADAT1 ADD1 ADGRB1 ADGRB3 ADGRE2 ADGRL1 AFMID AGAP1 AGAP5 AGAP9 AGFG1 AGO4 AHI1 AHR AHRR AKAP5 AKAP8L AKAP9 AKR1A1 AKR7A2 AKT3 ALDH6A1 ALDH7A1 ALG10B ALG13 ANAPC16 ANAPC5 ANAPC7 ANGEL1 ANK1 ANK2 ANK3 ANKDD1A ANKEF1 ANKHD1 ANKHD1-EIF4EBP3 ANKIB1 ANKRD16 ANKRD18A ANKRD23 ANKRD26 ANKRD36 ANKRD36B ANKRD36C ANKRD40CL ANKRD44 ANKRD46 ANKS1B ANKS4B ANLN ANTXR1 ANXA2 ANXA4 AP3B1 AP3B2 AP4M1 AP5B1 AP5S1 APBA3 APC APOBEC3G APOL1 APOL6 APOOL APPBP2 APPL1 AQP4 ARFGEF2 ARGLU1 ARHGAP1 ARHGAP8 ARHGEF1 ARHGEF12 ARHGEF7 ARIH2 ARK2N ARL17B ARL8A ARMC10 ARMC9 ARPC2 ARPC3 ARRDC1 AS3MT ASAP1 ASB3 ASCC1 ASIC2 ASPA ASPHD1 ASRGL1 ATAD3B ATG14 ATG4C ATM ATP1A2 ATP1A3 ATP1B3 ATP2A2 ATP5F1A ATP5MC2 ATP5MJ ATP5MK ATP6V0A1 ATP7A ATP8B2 ATP9B ATRNL1 ATXN2 ATXN3 AUTS2 AVL9 AXL B3GAT1 BABAM1 BAZ1B BAZ2B BBS1 BBS9 BCAT2 BCLAF3 BDH1 BEST1 BICDL1 BICRAL BIN1 BIRC6 BIVM BLCAP BMERB1 BMPR2 BNIP2 BPNT1 BRINP3 BRSK1 BRWD1 BSDC1 BTBD1 BTBD7 C11orf58 C12orf76 C15orf40 C16orf46 C19orf12 C1orf159 C20orf203 C21orf58 C2CD5 C6orf62 C9orf72 CA5B CABIN1 CACNA1B CACNA2D2 CACNB1 CACNB4 CADM2 CALCOCO2 CALM2 CALML4 CAMK1D CAMK2A CAMKK1 CAMLG CAPNS1 CARD19 CARF CARM1 CASP2 CASP8AP2 CASP9 CATIP CATSPER3 CATSPERG CBX5 CBY1 CCAR1 CCDC102B CCDC124 CCDC125 CCDC127 CCDC22 CCDC24 CCDC25 CCDC30 CCDC32 CCDC88A CCDC97 CCL28 CCNC CCPG1 CCT3 CD22 CD302 CD46 CDC14B CDH11 CDH22 CDH9 CDK10 CDK13 CDK18 CELF1 CELF2 CELF6 CENATAC CENPN CENPO CENPV CEP70 CEP78 CEP85 CEP89 CEP97 CERCAM CERS4 CERT1 CFAP36 CFAP418 CFAP74 CFLAR CHADL CHD4 CHFR CHGA CHKA CHN1 CHN2 CHRNB4 CHST11 CHST6 CINP CKAP5 CLASP2 CLCN2 CLDN11 CLDN12 CLIP2 CLK1 CLN8 CLXN CMC2 CNDP1 CNKSR3 CNOT6 CNPY2 CNTN1 CNTNAP1 CNTNAP2 COA1 COG7 COLQ COPE COPS4 COPS5 COPS7A COQ4 CORO1C COX11 COX15 COX18 COX7A2 COX7A2L COX7B CPEB3 CPNE1 CPNE7 CPSF2 CPSF7 CPT1A CRCP CRIM1 CROCC CRTC1 CSAD CSMD1 CSNK1D CSNK1E CSPG5 CSRNP3 CTC1 CTDSPL2 CTIF CTNNA2 CTNNA3 CTNND2 CTSA CTSB CTSS CUL5 CUX1 CWF19L1 CYCS CYP4X1 CYRIB DAPK2 DCAF10 DCAF16 DCAF5 DCAKD DCLRE1C DCTN3 DCUN1D2 DDHD2 DDT DDX19A DDX24 DDX46 DDX47 DENND2C DENND3 DENND4A DENND6A DFFA DGKB DGKZ DHDDS DHFR DHFR2 DHTKD1 DHX15 DIABLO DIP2B DLGAP1 DLGAP3 DLGAP5 DMAC2L DMTF1 DMXL2 DNAAF10 DNAAF5 DNAH9 DNAJA1 DNAJC17 DNAJC2 DNAJC22 DNAJC24 DNAJC6 DNAJC7 DNM1 DNM1L DNM3 DOCK10 DOCK4 DONSON DOP1B DPH1 DPH2 DPH7 DPM1 DPP10 DPY19L2 DPY19L4 DPYSL5 DRAM1 DRC8 DSEL DST DTD2 DTNB DUSP18 DUSP19 DUSP28 DYNC2I1 DYNC2LI1 DYNLT2B DYRK1A DZIP3 ECHDC2 ECI2 EEF1AKMT2 EEF2K EEIG1 EFCAB14 EFHC1 EFR3B EGR1 EID2B EIF2B1 EIF2S3 EIF3K EIF4G3 EIF4H EIF6 ELAVL3 ELOVL5 ELP2 EML2 EML4 ENAH ENDOV ENOSF1 ENPP2 EPB41L2 EPG5 EPN2 EPS15 ERBB4 ERCC1 ERCC3 ERCC4 ETFA ETNPPL EVI5 EXOC1 EXOC6B EXOSC10 EXOSC2 EXOSC6 EYA2 EZR FA2H FAABTP FADS1 FADS2 FAM120AOS FAM120B FAM13B FAM153A FAM162A FAM171A1 FAM185A FAM20B FAM221A FAM53B FAM90A1 FARP2 FASTK FAT3 FBXL12 FBXL16 FBXL18 FBXL2 FBXL7 FBXO11 FBXO21 FBXO41 FBXO46 FBXO9 FBXW2 FBXW8 FCAR FCF1 FCHO1 FDFT1 FDPS FGD6 FGF14 FHDC1 FITM2 FKBP11 FKBP3 FKBP4 FLAD1 FLCN FLNA FLNB FMNL2 FN1 FNBP1 FNTA FOCAD FOXK1 FOXRED1 FOXRED2 FRMD3 FRMD4A FRMD5 FRRS1L FSD1L FXYD7 FYRD1 G3BP1 GABARAP GABARAPL2 GABRB3 GABRD GAK GAL3ST1 GALNT10 GARNL3 GATD1 GBP4 GCLC GDE1 GDF1 GDPD1 GFM2 GFOD2 GGA1 GGA2 GGT7 GIGYF2 GINS1 GIPC1 GIT2 GJA1 GJD3 GK5 GKN1 GLDN GLRX3 GLS2 GLTP GLUD1 GM2A GNB1 GNB4 GNE GNL3 GNL3L GNPNAT1 GNPTG GOLGA3 GOLM2 GOLPH3L GPALPP1 GPATCH8 GPC1 GPC6 GPHN GPI GPLD1 GPM6A GPR158 GPRC5B GPT2 GRAMD2B GRAMD4 GRIA2 GRIA3 GRIA4 GRIK5 GRINA GRK3 GRM1 GRM4 GRSF1 GSN GTF2F1 GTF2H2C_2 GTF2H3 GTF2IRD1 GTF3C1 GUSB GXYLT1 GYS1 H2AC6 H2AZ2 H6PD HADHA HADHB HAMP HAPSTR1 HARS1 HAUS2 HAVCR2 HDAC5 HDAC8 HDAC9 HEATR3 HEPACAM HERC2 HIF3A HIGD1A HIGD2A HINT1 HIP1 HLA-DOA HM13 HNRNPA1L2 HNRNPC HNRNPLL HOMEZ HP1BP3 HPS4 HR HSBP1 HSD17B14 HSPB8 HSPD1 HYCC2 ICA1L ICE2 ICMT IDNK IFNAR1 IFNAR2 IFT22 IFT25 IFT43 IGBP1 IL10RB IL17D IL17RA IL17RD IL18BP IL1RAPL1 INIP INPP1 INPP5B INSL3 INSL6 INSR INSYN1 INTS1 INTS15 INTS4 IPO9 IQCE IQSEC1 IRAK1BP1 IRAK4 IRF4 ISG20L2 IST1 ITCH ITFG1 ITGA3 ITGAE ITGB1BP1 ITPA JAKMIP2 JAM3 JMJD1C JMJD6 JRK KANK1 KANSL1 KAT8 KATNB1 KATNBL1 KCNC3 KCNH1 KCNIP4 KCTD15 KCTD6 KEAP1 KIAA0930 KIAA1328 KIAA1755 KIDINS220 KIF1B KIF20B KIF3A KIF3B KIF5B KLC1 KLC4 KLF3 KLHL2 KLHL23 KLHL24 KLHL27 KLHL5 KMT2D KPNA3 KRCC1 KXD1 L2HGDH LAMP2 LAMTOR4 LARS1 LCLAT1 LCMT1 LDB2 LFNG LGI4 LGMN LIMA1 LLGL1 LMLN LMNA LONP2 LPP LRCH3 LRFN5 LRP11 LRP1B LRRC23 LRRC37A2 LRRC43 LRRC47 LRRC57 LRRC59 LRRFIP1 LRRFIP2 LRRTM4 LSAMP LSM14A LSM7 LTBP2 LUC7L LUC7L2 LUC7L3 LURAP1 LYRM2 LYRM7 LZTS2 MAB21L3 MACF1 MACROD1 MAGI2 MAGT1 MAN2A1 MAP3K3 MAP3K5 MAP4K4 MAP4K5 MAP6 MAP6D1 MAP7 MAP7D1 MAPK1 MAPK10 MAPK14 MAPK8 MAPK9 MAPT MARCHF2 MARCHF7 MARK3 MATR3 MAVS MBNL1 MBNL2 MBOAT7 MBTD1 MCAM MCCC1 MCF2L MCM4 MCPH1 MCTP1 MDM4 MEAF6 MECR MED18 MED22 MED26 MED28 MEF2A MEF2B MEF2D MESD METAP2 METTL16 METTL17 METTL25B METTL2A METTL2B METTL6 METTL8 MFN1 MFN2 MFSD11 MFSD12 MGAT4A MGAT5B MICU1 MICU2 MIGA2 MINDY1 MIOS MIS12 MIS18BP1 MISO1 MKLN1 MKNK1 MLEC MMACHC MMD2 MMP17 MOG MON2 MORF4L2 MORN1 MPHOSPH8 MPP2 MPST MPV17 MPV17L MREG MRI1 MROH8 MRPL10 MRPL19 MRPL30 MRPL52 MRPS10 MRPS16 MRPS17 MRTFA MRTFB MRTO4 MT1G MTCH1 MTCL2 MTDH MTF2 MTFMT MTMR2 MTNAP1 MTPAP MTR MTURN MTUS1 MVD MVP MXRA7 MYL9 MYO5A MYRF MZF1 MZT2A MZT2B N4BP2L1 N4BP2L2 NAA16 NAAA NABP2 NAE1 NAGLU NALF1 NASP NAV1 NBL1 NBPF1 NBPF11 NBPF14 NBPF15 NBPF20 NBPF3 NCAM2 NCAPH2 NCBP3 NCKIPSD NCMAP NCOA1 NCSTN NDE1 NDRG3 NDRG4 NDUFAB1 NDUFAF1 NDUFB1 NDUFB7 NDUFC2 NDUFV1 NDUFV2 NDUFV3 NEDD8 NEGR1 NEIL1 NEK3 NEMF NF1 NFAM1 NFATC2IP NFATC3 NFIC NFIX NICN1 NIF3L1 NIPA1 NIPBL NIPSNAP2 NKAIN2 NLGN1 NLRP4 NMNAT1 NMRAL1 NMT2 NOL9 NOM1 NOP14 NOVA1 NPAS3 NPLOC4 NPM1 NPM2 NR2C1 NR3C1 NRBP1 NRCAM NRG3 NRXN1 NRXN2 NRXN3 NSD3 NSRP1 NT5C2 NTNG2 NUCB1 NUFIP2 NUP133 NUP42 NUP43 NUP58 NUSAP1 NUTF2 NXN NXPE3 OCIAD1 OGA OPA3 OPHN1 ORAI2 OSBP2 OSBPL10 OSBPL11 OSGEP OSGEPL1 OSTM1 OTUD7B P2RX5 PAAF1 PABPN1 PAFAH1B1 PAICS PAIP2 PALM PAM16 PAQR5 PARG PARP8 PATJ PBLD PCBD2 PCCB PCDH7 PCDH9 PCDHA4 PCDHA9 PCDHB9 PCNX2 PCSK7 PDCD5 PDCD7 PDE1A PDE3B PDE4B PDE4DIP PDE8A PDGFA PDP2 PDS5A PDXDC1 PDXK PDZD2 PDZD7 PECR PEDS1-UBE2V1 PEX14 PEX2 PEX26 PFAS PFKFB3 PFKP PGAM5 PGPEP1 PGS1 PHACTR1 PHACTR4 PHAF1 PHAX PHC3 PHF6 PHF7 PHYHD1 PHYHIPL PI4KA PIAS1 PIAS4 PICALM PIEZO1 PIGU PILRA PIP4K2A PKD1 PKN2 PKNOX1 PKP4 PLA2G4C PLCH2 PLCL1 PLCXD1 PLD3 PLEKHA2 PLEKHA5 PLEKHB1 PLEKHH1 PLSCR3 PMS2 PNKD PNPT1 POGZ POLG2 POLN POLQ POLR1A POLR1B POLR1E POLR2F POLR2J2 POLR2J3 POLR3E PON2 POPDC1 PPARA PPARD PPIA PPIL2 PPIL3 PPIL4 PPIP5K1 PPM1B PPP1R12B PPP1R21 PPP2R2B PPP2R5C PPP6R2 PPT2 PRDX1 PRELP PRG2 PRH1 PRKAR2A PRKCSH PRKCZ PRKD2 PRKRIP1 PRODH PROM2 PRORP PRPF3 PRPF4 PRPSAP1 PRR12 PRRC2C PRXL2A PSEN1 PSMA5 PSMB2 PSMD4 PSME3IP1 PSMG2 PSPC1 PSPH PTEN PTGIS PTGR1 PTK2 PTPN18 PTPN2 PTPRA PTPRB PTPRD PUM2 PUS1 PVR PXK PXMP4 PYCR2 PYGB QKI QPCTL QPRT QTRT1 R3HDM1 RAB11FIP3 RAB11FIP4 RAB1A RAB2B RAB36 RAB3GAP2 RAB40B RAB40C RAB7A RABEP2 RABGAP1L RABGEF1 RABIF RABL2A RABL2B RAD52 RAF1 RALGAPA1 RALYL RANGAP1 RAPGEF3 RAPGEF5 RAPGEF6 RAPGEFL1 RASA4 RASAL2 RASEF RASSF1 RBBP4 RBBP6 RBBP9 RBCK1 RBFA RBFOX1 RBM19 RBM27 RBM39 RBM4 RBM47 RBM5 RBM6 RBM8A RBMS2 RBPJ RBSN RBX1 RCN2 RCOR3 RCSD1 RDH13 RDX REEP2 REPS2 RESF1 RFC2 RFFL RFTN2 RFWD3 RHBDD3 RHOA RHOBTB3 RIC8B RIGI RILPL1 RIMS2 RINL RIPK1 RIPOR2 RMND5B RNF10 RNF114 RNF125 RNF130 RNF149 RNF170 RNF207 RNF213 RNF215 RNF216 RNF220 RNF24 RNF34 RNF4 RNFT2 ROCK2 RPAIN RPH3A RPL15 RPL27A RPL28 RPL3 RPL34 RPL35 RPL38 RPL41 RPL5 RPL7L1 RPP30 RPRD2 RPS20 RPS29 RPS3A RPS8 RRM2 RRN3 RRP7A RSL1D1 RSPH3 RTCA RTN3 RTN4 RUFY1 RUFY2 RUFY3 RUNX1T1 RYBP S100A6 S100G SACK1D SAMHD1 SAMM50 SANBR SARNP SASH1 SBDS SBF2 SCAF1 SCAF11 SCAMP5 SCGB1D1 SCHIP1 SCIMP SCN1B SCPEP1 SDE2 SEC11C SEC13 SEC14L5 SEC16A SEC23B SEC31A SELENON SELENOP SELENOW SEMA4B SENP6 SEPTIN4 SEPTIN7 SEPTIN9 SERBP1 SERF1B SERF2 SERINC2 SERPINF2 SFI1 SFT2D1 SFXN1 SFXN4 SFXN5 SGK3 SGTB SH2B1 SH3BP2 SHANK3 SHC1 SHE SHPK SHPRH SIGLEC11 SIK3 SIN3B SIRPA SIRT2 SLC12A5 SLC12A6 SLC13A3 SLC19A2 SLC19A3 SLC1A3 SLC20A2 SLC22A5 SLC24A2 SLC25A12 SLC25A16 SLC25A18 SLC25A23 SLC25A27 SLC25A29 SLC25A32 SLC25A43 SLC25A51 SLC25A53 SLC27A1 SLC28A2 SLC2A11 SLC2A3 SLC30A4 SLC35D2 SLC35D4 SLC35E1 SLC35E3 SLC37A3 SLC38A11 SLC38A6 SLC39A11 SLC44A1 SLC4A10 SLC5A11 SLC66A1 SLC68A1 SLC6A1 SLC6A17 SLC6A20 SLC6A7 SLC7A14 SLC7A6 SLC8A1 SLC9A4 SLF2 SMARCA4 SMARCD1 SMG1 SMIM7 SMN2 SMPD4 SMYD4 SNAP23 SNAPC1 SNAPC3 SNED1 SNF8 SNPH SNRNP35 SNRPA1 SNRPD3 SNRPN SNTA1 SNTB2 SNTG1 SNX1 SNX12 SNX21 SNX22 SNX25 SNX29 SNX32 SNX5 SOBP SON SORBS1 SOS1 SOX13 SPECC1 SPG11 SPG21 SPG7 SPNS1 SPOCK1 SPOCK3 SPRYD7 SPTAN1 SPTBN4 SRC SRCIN1 SRD5A3 SRFBP1 SRP54 SRP9 SRSF4 SSR1 SSR3 ST3GAL5 ST6GALNAC5 STARD7 STAT3 STK24 STK35 STK38L STK4 STRIP2 STUM STX17 STX6 STX8 STXBP4 STXBP5L STXBP6 STYXL1 SULT1A1 SUMF2 SUPT6H SV2B SWAP70 SYAP1 SYMPK SYNE2 SYNJ2BP SYP SYT1 SYT11 SYT15 TAB1 TACC2 TAF1 TAF11 TAF15 TAF1D TAF6 TAF8 TALDO1 TANGO2 TAOK1 TAOK3 TAPBP TARDBP TARS3 TBC1D8B TBCB TBL1XR1 TBP TBX19 TCEA3 TCEANC2 TCERG1 TCF7L1 TCF7L2 TCFL5 TCP11L1 TCTA TEAD1 TECR TENM2 TENT4A TERF2 TERF2IP TF TFCP2 TFR2 TGFBRAP1 TGOLN2 THAP12 THEM4 THTPA TIMM13 TIMM29 TIMM50 TIPE1 TJP1 TLK1 TLL1 TM6SF1 TM7SF3 TM9SF2 TMCO4 TMED4 TMEFF1 TMEM119 TMEM131 TMEM144 TMEM14A TMEM14B TMEM165 TMEM170A TMEM175 TMEM192 TMEM235 TMEM237 TMEM25 TMEM260 TMEM268 TMEM38A TMEM41B TMEM59 TMEM63A TMEM63B TMEM80 TMEM91 TMEM97 TMOD3 TMPO TMT1A TNIK TNKS TNPO2 TNRC18 TOM1L1 TOM1L2 TOMM20 TOMM40 TOP2B TOR1AIP2 TOX4 TP53 TPCN1 TPD52L2 TPM3 TPM4 TPP1 TPRN TPT1 TRAPPC11 TRAPPC4 TRAPPC6B TRIM2 TRIM27 TRIM56 TRIM65 TRIM69 TRIM73 TRIM9 TRIP12 TRMT13 TRMT2B TRMT9B TRNAU1AP TRPC4AP TRPV3 TRUB2 TSLIG1 TSLIG3C TSPAN14 TSPAN31 TTC19 TTC21B TTF2 TTLL11 TTLL3 TTLL7 TTYH1 TUBA8 TUBGCP5 TUT4 TXN TXNDC15 TXNRD2 TYRO3 UBA1 UBAP1 UBE2B UBE2D3 UBE2K UBE2QL1 UBE3A UBE4B UBOX5 UBR2 UBXN2A UBXN4 UBXN7 UCHL1 UCKL1 UNC13A UNC79 UNG UNK UPF3A UPK3BL1 UPP1 USHBP1 USP14 USP33 USP34 USP39 USP4 USP47 USP48 USP54 USPL1 UTP6 UTY UVRAG UVSSA VAMP3 VARS1 VHL VPS29 VPS35L VPS36 VPS41 VPS52 VPS53 VPS9D1 VSTM2A VTI1A VWA8 VWF WASF2 WBP1L WDR31 WDR4 WDR86 WDSUB1 WFDC8 WIPI1 WNK2 WSB1 WTAP WWOX XIAP XKR6 XPNPEP3 XPO1 XPR1 XTBD1 YIPF6 YJU2B YLPM1 YTHDC1 YWHAE ZBED8L ZBTB1 ZBTB24 ZBTB25 ZBTB3 ZBTB4 ZBTB46 ZBTB7A ZBTB8B ZC3H11D ZC3H14 ZC3HC1 ZCCHC7 ZDHHC16 ZDHHC20 ZEB1 ZER1 ZFP30 ZFP64 ZFYVE16 ZFYVE28 ZGLP1 ZHX3 ZKSCAN1 ZKSCAN7 ZMYM2 ZMYM5 ZMYM6 ZNF133 ZNF141 ZNF146 ZNF154 ZNF177 ZNF233 ZNF250 ZNF251 ZNF264 ZNF266 ZNF273 ZNF277 ZNF3 ZNF318 ZNF320 ZNF329 ZNF346 ZNF385B ZNF395 ZNF397 ZNF417 ZNF43 ZNF431 ZNF439 ZNF440 ZNF454 ZNF468 ZNF470 ZNF483 ZNF500 ZNF506 ZNF517 ZNF518A ZNF519 ZNF527 ZNF528 ZNF544 ZNF549 ZNF552 ZNF557 ZNF562 ZNF568 ZNF573 ZNF577 ZNF581 ZNF587 ZNF605 ZNF609 ZNF621 ZNF626 ZNF638 ZNF639 ZNF644 ZNF655 ZNF669 ZNF674 ZNF684 ZNF69 ZNF696 ZNF708 ZNF713 ZNF714 ZNF718 ZNF764 ZNF771 ZNF785 ZNF789 ZNF793 ZNF808 ZNF83 ZNF84 ZNF846 ZNF852 ZNF875 ZNRF1 ZSCAN30 ZSWIM1 ZSWIM7 ZXDC ZYG11B

Column: supp_gr.162537.113_TableS10_List_of_2114_genes_whose_transcripts_are_edited_1258_newly_edited.xls-Table_S10-old_GeneSymbol
Caption: Supplemental Material
Genes (1693): AAK1 AARSD1 ABCB5 ABCB9 ABCC1 ABCC9 ABHD11 ABHD18 ABHD2 ABI1 ACAP3 ACBD4 ACBD7 ACOX1 ACSF3 ACSL3 ACSL6 ACTG1 ACTL6B ACTR1B ACTR3 ADAM19 ADAM23 ADAT1 ADD1 ADGRB1 ADGRB3 ADGRE2 ADGRL1 AFMID AGAP1 AGAP5 AGFG1 AGO4 AHI1 AHR AHRR AKAP5 AKAP8L AKAP9 AKR1A1 AKR7A2 AKT3 ALDH6A1 ALDH7A1 ALG10B ALG13 ANAPC16 ANAPC5 ANAPC7 ANGEL1 ANK1 ANK2 ANK3 ANKDD1A ANKEF1 ANKHD1 ANKHD1-EIF4EBP3 ANKIB1 ANKRD16 ANKRD23 ANKRD26 ANKRD36 ANKRD36B ANKRD40CL ANKRD44 ANKRD46 ANKS1B ANKS4B ANLN ANTXR1 ANXA2 ANXA4 AP3B1 AP3B2 AP4M1 AP5S1 APBA3 APC APOBEC3G APOL1 APOL6 APOOL APPBP2 APPL1 AQP4 ARFGEF2 ARGLU1 ARHGAP1 ARHGAP8 ARHGEF1 ARHGEF12 ARHGEF7 ARIH2 ARK2N ARL17B ARL8A ARMC10 ARMC9 ARPC2 ARPC3 ARRDC1 AS3MT ASAP1 ASB3 ASCC1 ASIC2 ASPA ASPHD1 ASRGL1 ATAD3B ATG14 ATG4C ATM ATP1A2 ATP1A3 ATP1B3 ATP2A2 ATP5F1A ATP5MC2 ATP5MJ ATP5MK ATP6V0A1 ATP7A ATP8B2 ATP9B ATRNL1 ATXN2 ATXN3 AUTS2 AVL9 AXL B3GAT1 BABAM1 BAZ1B BAZ2B BBS1 BBS9 BCAT2 BCLAF3 BDH1 BDP1 BEST1 BICDL1 BICRAL BIN1 BIRC6 BIVM BLCAP BMERB1 BMPR2 BNIP2 BPNT1 BRINP3 BRSK1 BRWD1 BSDC1 BTBD1 BTBD7 C11orf58 C15orf40 C16orf46 C19orf12 C1orf159 C21orf58 C2CD5 C6orf62 C9orf72 CA11 CA5B CABIN1 CABP1 CACNA1B CACNA2D2 CACNB1 CACNB4 CADM2 CALCOCO2 CALM2 CALML4 CAMK1D CAMK2A CAMKK1 CAMLG CAPNS1 CARD19 CARF CARM1 CASP2 CASP8AP2 CASP9 CATIP CATSPER3 CATSPERG CBX5 CBY1 CCAR1 CCDC102B CCDC124 CCDC125 CCDC127 CCDC22 CCDC24 CCDC25 CCDC32 CCDC88A CCDC97 CCL28 CCNC CCT3 CD22 CD302 CD46 CDC14B CDH11 CDH22 CDH9 CDK10 CDK18 CELF1 CELF2 CELF6 CENATAC CENPN CENPO CENPV CEP70 CEP78 CEP85 CEP89 CEP97 CERCAM CERS4 CERT1 CFAP36 CFAP418 CFAP74 CFLAR CHADL CHD4 CHFR CHGA CHKA CHN1 CHN2 CHRNB4 CHST11 CHST6 CINP CKAP5 CLASP2 CLCN2 CLDN11 CLDN12 CLIP2 CLK1 CLN8 CLNS1A CLXN CMC2 CNDP1 CNOT6 CNPY2 CNR1 CNTN1 CNTNAP1 CNTNAP2 COA1 COG7 COLQ COPE COPS4 COPS5 COPS7A COQ4 CORO1C COX11 COX15 COX18 COX7A2 COX7A2L COX7B CPEB3 CPNE1 CPNE7 CPSF2 CPT1A CRCP CRIM1 CROCC CRTC1 CSAD CSMD1 CSNK1D CSNK1E CSPG5 CSRNP3 CTC1 CTDSPL2 CTIF CTNNA2 CTNNA3 CTNND2 CTSA CTSB CTSS CUL5 CUX1 CWF19L1 CYCS CYP4X1 CYRIB DAP3 DAPK2 DCAF10 DCAF16 DCAF5 DCAKD DCLRE1C DCTN3 DCUN1D2 DDHD2 DDT DDX19A DDX24 DDX46 DDX47 DENND2C DENND3 DENND4A DENND6A DFFA DGKB DGKZ DHDDS DHFR DHFR2 DHTKD1 DHX15 DIABLO DIP2B DLG1 DLG2 DLG4 DLGAP1 DMAC2L DMTF1 DMXL2 DNAAF10 DNAAF5 DNAJA1 DNAJC17 DNAJC2 DNAJC22 DNAJC24 DNAJC6 DNAJC7 DNAL1 DNM1 DNM1L DNM3 DOCK10 DOCK4 DONSON DOP1B DPH1 DPH2 DPH7 DPM1 DPP10 DPY19L2 DPY19L4 DPYSL5 DRAM1 DRC8 DSEL DST DTD2 DTNB DUSP18 DUSP19 DUSP26 DYNC2I1 DYNC2LI1 DYNLT2B DYRK1A DZIP3 ECHDC2 ECI2 EEF1AKMT2 EEF2K EEIG1 EFCAB14 EFHC1 EFR3B EID2B EIF2B1 EIF2S3 EIF3A EIF3K EIF4G3 EIF4H ELAVL3 ELOVL5 ELP2 EML2 EML4 ENAH ENOSF1 ENPP2 EPB41L2 EPG5 EPN2 EPS15 ERBB4 ERCC1 ERCC3 ERCC4 ETFA ETNPPL EVI5 EXOC1 EXOC6B EXOSC10 EXOSC2 EXOSC6 EYA2 EZR FA2H FAABTP FADS1 FADS2 FADS6 FAM120AOS FAM120B FAM13B FAM153A FAM162A FAM171A1 FAM20B FAM221A FAM53B FAM90A1 FARP2 FASTK FAT3 FBXL12 FBXL16 FBXL18 FBXL2 FBXL7 FBXO11 FBXO21 FBXO41 FBXO46 FBXO9 FBXW2 FBXW8 FCAR FCF1 FCHO1 FDFT1 FDPS FGD6 FGF14 FHDC1 FITM2 FKBP11 FKBP3 FKBP4 FLAD1 FLCN FLNA FLNB FMNL2 FN1 FNBP1 FNTA FOCAD FOXK1 FOXRED1 FOXRED2 FRMD3 FRMD4A FRMD5 FRRS1L FSD1L FXYD7 FYRD1 G3BP1 GAB1 GABARAP GABARAPL2 GABPB1 GABRB3 GABRD GAK GAL3ST1 GALNT10 GARNL3 GATD1 GBP4 GCLC GDE1 GDF1 GDPD1 GFM2 GFOD2 GGA1 GGA2 GGT7 GIGYF2 GINS1 GIPC1 GIT2 GJA1 GJC1 GK5 GLDN GLRX3 GLS2 GLTP GLUD1 GM2A GNB1 GNB4 GNE GNL3 GNL3L GNPNAT1 GNPTG GOLGA3 GOLM2 GOLPH3L GPALPP1 GPATCH8 GPC1 GPC6 GPHN GPLD1 GPM6A GPR158 GPRC5B GPT2 GRAMD2B GRAMD4 GRIA2 GRIA3 GRIA4 GRIK2 GRINA GRK3 GRM1 GRM4 GRSF1 GSN GTF2F1 GTF2H3 GTF2IRD1 GTF3C1 GUSB GXYLT1 GYS1 H2AC6 H2AZ2 H6PD HADHA HADHB HAMP HAPSTR1 HARS1 HAUS2 HAVCR2 HDAC5 HDAC8 HDAC9 HEATR3 HEPACAM HERC2 HIF3A HIGD1A HIGD2A HINT1 HIP1 HLA-DOA HM13 HNRNPC HNRNPLL HOMEZ HP1BP3 HR HSBP1 HSD17B14 HSPB8 HSPD1 HYCC2 ICA1L ICE2 ICMT IDNK IFNAR1 IFNAR2 IFT22 IFT25 IFT43 IGBP1 IL10RB IL17D IL17RA IL17RD IL18BP IL1RAPL1 INIP INPP1 INPP5B INSR INSYN1 INTS1 INTS15 INTS4 IPO9 IQCE IQSEC1 IRAK1BP1 IRAK4 ISG20L2 ITCH ITFG1 ITGA3 ITGAE ITGB1BP1 ITPA JAKMIP2 JAM3 JMJD1C JMJD6 JRK KANK1 KANSL1 KAT8 KATNB1 KATNBL1 KCNC3 KCNH1 KCNIP4 KCTD15 KCTD6 KEAP1 KIAA0930 KIAA1328 KIAA1755 KIDINS220 KIF1B KIF20B KIF3A KIF3B KIF5B KLC1 KLC4 KLF3 KLHL2 KLHL23 KLHL24 KLHL27 KLHL5 KPNA3 KRCC1 KXD1 L2HGDH LAMP2 LAMTOR4 LARS1 LAT LCLAT1 LCMT1 LCP1 LDB2 LFNG LGI4 LGMN LIMA1 LIPA LMLN LMNA LONP2 LPP LRCH3 LRFN5 LRP11 LRP1B LRRC23 LRRC37A2 LRRC43 LRRC47 LRRC57 LRRC59 LRRFIP1 LRRFIP2 LRRTM4 LSAMP LSM14A LSM7 LTBP3 LUC7L LUC7L2 LURAP1 LYRM2 LYRM7 LZTS2 MAB21L3 MACROD1 MAGI1 MAGI2 MAGT1 MAN2A1 MAP2 MAP3K3 MAP3K5 MAP4K4 MAP4K5 MAP6 MAP6D1 MAP7 MAP7D1 MAPK1 MAPK10 MAPK14 MAPK8 MAPK9 MAPT MARCHF2 MARCHF7 MARK3 MATR3 MAVS MBNL1 MBNL2 MBOAT7 MBP MBTD1 MCAM MCCC1 MCF2L MCM4 MCPH1 MCTP1 MDM4 MEAF6 MECR MED18 MED22 MED26 MED28 MEF2A MEF2B MEF2D MEIS3 MESD METTL16 METTL17 METTL25B METTL2A METTL2B METTL6 METTL8 MFN1 MFN2 MFSD11 MFSD12 MGAT4A MGAT5B MICU1 MICU2 MINDY1 MIS12 MIS18BP1 MISO1 MKLN1 MKNK1 MLEC MMACHC MMD2 MMP17 MOG MON2 MORF4L2 MORN1 MPHOSPH8 MPST MPV17 MPV17L MREG MROH8 MRPL10 MRPL19 MRPL30 MRPL52 MRPS10 MRPS16 MRPS17 MRTFA MRTFB MRTO4 MT1G MTCL2 MTDH MTF2 MTFMT MTMR2 MTNAP1 MTPAP MTR MTURN MTUS1 MVD MVP MXRA7 MYL9 MYO5A MYRF MZF1 MZT2A MZT2B N4BP2L1 N4BP2L2 NAA16 NAAA NABP2 NAE1 NAGLU NALF1 NASP NAV1 NBL1 NBPF1 NBPF11 NBPF14 NBPF15 NBPF20 NBPF3 NCAM2 NCAPH2 NCBP3 NCKIPSD NCMAP NCOA1 NCSTN NDE1 NDRG3 NDRG4 NDUFAB1 NDUFAF1 NDUFB1 NDUFB7 NDUFC2 NDUFV1 NDUFV2 NDUFV3 NEDD8 NEGR1 NEIL1 NEK3 NEMF NF1 NFAM1 NFATC2IP NFATC3 NFIC NFIX NICN1 NIF3L1 NIPA1 NIPBL NIPSNAP2 NKAIN2 NLGN1 NLK NMNAT1 NMRAL1 NMT2 NOL9 NOM1 NOP14 NOVA1 NPAS3 NPLOC4 NPM1 NPM2 NR2C1 NR3C1 NRBP1 NRCAM NRG3 NRXN1 NRXN2 NRXN3 NSD3 NSL1 NSRP1 NT5C2 NTNG2 NUCB1 NUFIP2 NUP133 NUP42 NUP43 NUP58 NUTF2 NXN NXPE3 OCIAD1 OGA OPA3 OPHN1 ORAI2 OSBP2 OSBPL10 OSBPL11 OSGEP OSGEPL1 OSTM1 OTUD7B P2RX5 PAAF1 PABPN1 PAFAH1B1 PAICS PAIP2 PALM PAN2 PAQR5 PARG PARP8 PATJ PBLD PCBD2 PCCB PCDH7 PCDH9 PCDHA9 PCDHB9 PCNX2 PCSK7 PDCD5 PDCD7 PDE1A PDE3B PDE4B PDE4DIP PDE8A PDGFA PDP2 PDS5A PDXDC1 PDXK PDZD2 PDZD7 PECR PEDS1-UBE2V1 PEX14 PEX2 PEX26 PFAS PFKFB3 PFKP PGAM5 PGPEP1 PGS1 PHACTR1 PHACTR4 PHAF1 PHAX PHC3 PHF6 PHF7 PHYHD1 PHYHIPL PI4KA PIAS1 PIAS4 PICALM PIEZO1 PILRA PIP4K2A PISD PKD1 PKD2 PKN2 PKNOX1 PKP4 PLA2G4C PLCH2 PLCL1 PLCXD1 PLD3 PLEKHA2 PLEKHA5 PLEKHB1 PLEKHH1 PLSCR3 PMS2 PNKD PNPT1 POGZ POLG2 POLH POLK POLN POLR1B POLR1E POLR2F POLR2J2 POLR2J3 POLR3E PON2 POPDC1 PPARA PPARD PPIA PPIE PPIL2 PPIL3 PPIL4 PPIP5K1 PPM1B PPP1R12B PPP1R21 PPP2R2B PPP2R5C PPP6R2 PPT2 PRDX1 PRELP PRH1 PRKAR2A PRKCSH PRKCZ PRKRIP1 PRODH PROM2 PRORP PRPF3 PRPF4 PRPSAP1 PRR12 PRRC2C PRXL2A PSAP PSEN1 PSMA5 PSMB2 PSMC6 PSMD4 PSME3IP1 PSMG2 PSPC1 PSPH PTGIS PTGR1 PTK2 PTPN2 PTPRA PTPRB PTPRD PUM2 PUS1 PVR PXK PXMP4 PYCR2 PYGB QKI QPCTL QPRT QTRT1 R3HDM1 RAB11FIP3 RAB11FIP4 RAB1A RAB2B RAB36 RAB3GAP2 RAB40B RAB40C RAB7A RABEP2 RABGAP1L RABGEF1 RABIF RABL2A RABL2B RAD1 RAD52 RAF1 RALGAPA1 RALYL RANGAP1 RAPGEF3 RAPGEF5 RAPGEF6 RAPGEFL1 RASA4 RASAL2 RASEF RASSF1 RBBP4 RBBP9 RBCK1 RBFA RBFOX1 RBM19 RBM39 RBM4 RBM47 RBM5 RBM6 RBM8A RBMS2 RBPJ RBSN RBX1 RCN2 RCOR3 RCSD1 RDH13 RDX REEP2 REPS2 RESF1 RFC2 RFFL RFTN2 RFWD3 RHBDD3 RHOA RHOBTB3 RIC8B RIF1 RIGI RILPL1 RIMS2 RINL RIPK1 RIPOR2 RLF RMND5B RNF10 RNF114 RNF125 RNF130 RNF149 RNF170 RNF207 RNF213 RNF215 RNF216 RNF220 RNF24 RNF34 RNFT2 ROCK2 RPA1 RPA2 RPAIN RPH3A RPL15 RPL27A RPL28 RPL3 RPL34 RPL35 RPL38 RPL41 RPL5 RPL7L1 RPP30 RPRD2 RPS20 RPS29 RPS3A RPS8 RRM2 RRN3 RRP7A RSKR RSL1D1 RSPH3 RTCA RTN3 RTN4 RUFY1 RUFY2 RUFY3 RUNX1T1 RYBP S100A6 SACK1D SAMHD1 SAMM50 SANBR SARNP SASH1 SBF2 SCAF1 SCAF11 SCAMP5 SCD SCHIP1 SCIMP SCN1B SCPEP1 SDE2 SDS SEC11C SEC13 SEC14L5 SEC16A SEC23B SEC31A SELENON SELENOO SELENOP SELENOW SEMA4B SENP6 SEPTIN4 SEPTIN7 SEPTIN9 SERBP1 SERF1B SERF2 SERINC2 SERPINF2 SFT2D1 SFXN1 SFXN4 SFXN5 SGK3 SGTB SH2B1 SH3BP2 SHANK3 SHC1 SHE SHPK SHPRH SIGLEC11 SIN3B SIRPA SIRT2 SLC12A5 SLC12A6 SLC13A3 SLC19A2 SLC19A3 SLC1A3 SLC20A2 SLC24A2 SLC25A12 SLC25A16 SLC25A18 SLC25A23 SLC25A27 SLC25A29 SLC25A3 SLC25A32 SLC25A43 SLC25A51 SLC25A53 SLC27A1 SLC28A2 SLC2A11 SLC2A3 SLC30A4 SLC35D2 SLC35D4 SLC35E1 SLC35E3 SLC37A3 SLC38A11 SLC38A6 SLC39A11 SLC44A1 SLC4A10 SLC5A11 SLC66A1 SLC68A1 SLC6A1 SLC6A17 SLC6A20 SLC6A7 SLC7A14 SLC7A6 SLC8A1 SLC9A4 SLF2 SMAD1 SMARCA4 SMARCD1 SMG1 SMIM7 SMN2 SMPD4 SMYD4 SNAP23 SNAPC1 SNAPC3 SNED1 SNF8 SNPH SNRNP35 SNRPA1 SNRPD3 SNRPN SNTA1 SNTB2 SNTG1 SNURF SNX1 SNX12 SNX21 SNX22 SNX25 SNX29 SNX32 SNX5 SOBP SON SORBS1 SOS1 SOX13 SPATS2 SPECC1 SPG11 SPG21 SPG7 SPIN1 SPOCK1 SPOCK3 SPRYD7 SPTAN1 SPTBN4 SRC SRCIN1 SRD5A3 SRFBP1 SRP54 SRP9 SRSF4 SSR1 SSR3 ST3GAL5 ST6GALNAC5 STARD7 STAT3 STK24 STK35 STK38L STK4 STRIP2 STUM STX17 STX6 STX8 STXBP4 STXBP5L STXBP6 STYXL1 SULT1A1 SUMF2 SUPT6H SV2B SWAP70 SYAP1 SYMPK SYNJ2BP SYP SYT1 SYT11 SYT15 TAB1 TACC2 TAF1 TAF11 TAF15 TAF1D TAF6 TAF8 TALDO1 TANGO2 TAOK1 TAOK3 TAPBP TARDBP TARS3 TBC1D8B TBCB TBL1XR1 TBP TBX19 TCEA3 TCEANC2 TCERG1 TCF4 TCF7L1 TCFL5 TCP11L1 TCTA TEAD1 TECR TENM2 TEP1 TERF2 TERF2IP TF TFCP2 TFR2 TGOLN2 THAP12 THEM4 THTPA TIMM13 TIMM29 TIMM50 TIPE1 TJP1 TLK1 TLL1 TM6SF1 TM7SF3 TMCO4 TMED4 TMEFF1 TMEM119 TMEM131 TMEM144 TMEM14A TMEM14B TMEM165 TMEM170A TMEM175 TMEM192 TMEM237 TMEM25 TMEM260 TMEM268 TMEM38A TMEM41B TMEM59 TMEM63A TMEM63B TMEM80 TMEM91 TMEM97 TMOD3 TMPO TMT1A TNIK TNKS TNPO2 TNRC18 TOM1L1 TOM1L2 TOMM20 TOMM40 TOP2B TOR1AIP2 TP53 TPCN1 TPD52L2 TPM3 TPM4 TPP1 TPRN TPT1 TRAP1 TRAPPC11 TRAPPC4 TRAPPC6B TRIM2 TRIM27 TRIM56 TRIM65 TRIM69 TRIM73 TRIM9 TRIP12 TRMT13 TRMT2B TRMT9B TRNAU1AP TRPC4AP TRPV3 TRUB2 TSLIG1 TSLIG3C TSPAN14 TSPAN31 TTC19 TTC21B TTF2 TTL TTLL11 TTLL3 TTLL7 TTYH1 TUBA8 TUBGCP5 TUT4 TXN TXNDC15 TXNRD2 TYRO3 UBA1 UBAP1 UBE2B UBE2D3 UBE2K UBE3A UBE4B UBOX5 UBR2 UBXN2A UBXN4 UBXN7 UCHL1 UCKL1 UNC13A UNC79 UNG UNK UPF3A UPK3BL1 UPP1 USHBP1 USP14 USP33 USP34 USP39 USP4 USP47 USP48 USP54 USPL1 UTP6 UTY UVRAG UVSSA VAMP3 VARS1 VHL VPS29 VPS35L VPS36 VPS41 VPS52 VPS53 VPS9D1 VSTM2A VTI1A VWA8 VWF WASF2 WBP1L WDR31 WDR4 WDR86 WDSUB1 WFDC8 WIPI1 WNK2 WSB1 WTAP WWOX XIAP XKR6 XPNPEP3 XPO1 XPR1 XTBD1 YIPF6 YJU2B YLPM1 YTHDC1 YWHAE ZBED8L ZBTB1 ZBTB24 ZBTB25 ZBTB3 ZBTB4 ZBTB46 ZBTB7A ZC3H11D ZC3H14 ZC3H18 ZC3HC1 ZCCHC7 ZDHHC16 ZDHHC20 ZEB1 ZER1 ZFP30 ZFP64 ZFYVE16 ZFYVE28 ZHX3 ZKSCAN1 ZKSCAN7 ZMYM2 ZMYM5 ZMYM6 ZNF133 ZNF141 ZNF146 ZNF154 ZNF177 ZNF225 ZNF233 ZNF250 ZNF251 ZNF264 ZNF266 ZNF273 ZNF277 ZNF283 ZNF3 ZNF318 ZNF329 ZNF346 ZNF385B ZNF395 ZNF397 ZNF417 ZNF43 ZNF431 ZNF439 ZNF44 ZNF440 ZNF454 ZNF468 ZNF470 ZNF483 ZNF500 ZNF506 ZNF517 ZNF518A ZNF519 ZNF527 ZNF528 ZNF544 ZNF549 ZNF552 ZNF557 ZNF562 ZNF568 ZNF573 ZNF577 ZNF581 ZNF587 ZNF605 ZNF609 ZNF621 ZNF626 ZNF638 ZNF639 ZNF644 ZNF655 ZNF669 ZNF674 ZNF684 ZNF69 ZNF696 ZNF708 ZNF713 ZNF714 ZNF718 ZNF764 ZNF771 ZNF785 ZNF789 ZNF793 ZNF808 ZNF83 ZNF84 ZNF846 ZNF875 ZNRF1 ZSCAN30 ZSWIM1 ZSWIM7 ZXDC ZYG11B
